Paper: PMC8215608
Gene lists read by software from the paper's tables and supplementary files (Rummagene). Names were converted to human gene symbols, whatever the organism studied; row order is not kept.

Column: Table2.XLSX-all_correlation-TF_name
Caption: Click here for additional data file
Genes (95): AHR, ATF2, ATF3, ATF4, ATF7, BACH1, BCL6, CEBPB, CEBPD, CEBPG, CREB1, CREM, DDIT3, ELF2, ELF3, ETS1, ETS2, ETV6, FOS, FOSB, FOXO3, HHEX, HIF1A, HSF1, IRF1, IRF2, IRF3, IRF4, IRF5, IRF7, IRF8, IRX5, JUN, JUNB, JUND, KLF2, KLF3, KLF4, KLF6, MAFB, MAFG, MAFK, MAX, MAZ, MEF2A, MITF, MYC, NFAT5, NFATC2, NFATC3, NFE2L2, NFIB, NFIC, NFIL3, NFKB1, NFKB2, NR3C1, NR4A1, NR4A2, NR4A3, PLAGL1, PRDM1, PREB, RBPJ, REL, RELA, RELB, RORA, RUNX1, RXRA, SMAD3, SMAD4, SP1, SP3, SP4, SPI1, STAT1, STAT2, STAT3, STAT5B, STAT6, TBX21, TFAP2A, TGIF1, THRB, USF2, XBP1, YY1, ZBTB7A, ZDHHC5, ZDHHC7, ZNF281, ZNF524, ZNF622, ZNF710

Column: Table2.XLSX-all_correlation-Cytokine_name
Caption: Click here for additional data file
Genes (16): CCL2, CCL3, CCL3L1, CCL4, CCL4L2, CCL5, CCL7, CCL8, CXCL10, CXCL11, CXCL8, CXCL9, IL1RN, IL32, TNFSF10, TNFSF13B

Column: Table1.XLSX-all_nodes-Gene_name
Caption: Click here for additional data file
Genes (111): AHR, ATF2, ATF3, ATF4, ATF7, BACH1, BCL6, CCL2, CCL3, CCL3L1, CCL4, CCL4L2, CCL5, CCL7, CCL8, CEBPB, CEBPD, CEBPG, CREB1, CREM, CXCL10, CXCL11, CXCL8, CXCL9, DDIT3, ELF2, ELF3, ETS1, ETS2, ETV6, FOS, FOSB, FOXO3, HHEX, HIF1A, HSF1, IL1RN, IL32, IRF1, IRF2, IRF3, IRF4, IRF5, IRF7, IRF8, IRX5, JUN, JUNB, JUND, KLF2, KLF3, KLF4, KLF6, MAFB, MAFG, MAFK, MAX, MAZ, MEF2A, MITF, MYC, NFAT5, NFATC2, NFATC3, NFE2L2, NFIB, NFIC, NFIL3, NFKB1, NFKB2, NR3C1, NR4A1, NR4A2, NR4A3, PLAGL1, PRDM1, PREB, RBPJ, REL, RELA, RELB, RORA, RUNX1, RXRA, SMAD3, SMAD4, SP1, SP3, SP4, SPI1, STAT1, STAT2, STAT3, STAT5B, STAT6, TBX21, TFAP2A, TGIF1, THRB, TNFSF10, TNFSF13B, USF2, XBP1, YY1, ZBTB7A, ZDHHC5, ZDHHC7, ZNF281, ZNF524, ZNF622, ZNF710

Column: Table3.DOCX-0-Target
Caption: Click here for additional data file
Genes (19): AHR, ATF2, ATF3, ATF4, ATF7, CREB1, FOS, HIF1A, JUN, MYC, NFKB1, NFKB2, NR3C1, NR4A3, RELA, RORA, RXRA, STAT5B, THRB
